Paper: PMC13787992
Source: Rummagene, which extracts columns of genes from supplementary tables. Genes are given as human symbols even where the study used another organism, and not in the table's order.

Column: 43588_2026_1062_MOESM1_ESM.pdf-4-T
Genes (5): SUPT20H MAB21L3 TBXT C12orf57 ACKR2

Column: 43588_2026_1062_MOESM4_ESM.xlsx-SIFig_1c-Unnamed_3; 43588_2026_1062_MOESM4_ESM.xlsx-SIFig_1d-Unnamed_3; 43588_2026_1062_MOESM15_ESM.xlsx-Fig_3a-d-Unnamed_3; 43588_2026_1062_MOESM15_ESM.xlsx-Fig_3e-h-Unnamed_3; 43588_2026_1062_MOESM17_ESM.xlsx-Fig_5e-Unnamed_1
Genes (13): C7 C5 C6 FUT1 SUPT20H ACKR2 C2 TBXT DIO2 MAB21L3 C12orf57 C3 C9

Column: 43588_2026_1062_MOESM6_ESM.xlsx-SIFig_3b-Unnamed_3; 43588_2026_1062_MOESM6_ESM.xlsx-SIFig_3c-Unnamed_3; 43588_2026_1062_MOESM17_ESM.xlsx-Fig_5b-Unnamed_3; 43588_2026_1062_MOESM17_ESM.xlsx-Fig_5c-Unnamed_3
Genes (9): SUPT20H C12orf57 ACKR2 MAB21L3 C7 C5 FUT1 TBXT C2

Column: 43588_2026_1062_MOESM6_ESM.xlsx-Ablation_benchmark2_hetero_1-Unnamed_3; 43588_2026_1062_MOESM6_ESM.xlsx-Ablation_benchmark2_hetero_2-Unnamed_3
Genes (11): TBXT C12orf57 C2 C5 C6 C9 MAB21L3 C3 C7 ACKR2 DIO2
